Gene lists read by software from the paper's tables and supplementary files (Rummagene). Names were converted to human gene symbols, whatever the organism studied; row order is not kept.

Genes (24): CNGA1, CNGA3, CNGB1, CNGB3, COX5A, GNAT1, GNAT2, GNB5, GNGT1, GRK1, GRK7, GUCY2F, OPN3, OPN4, OPN5, PDE6A, PDE6B, PDE6C, PDE6D, PDE6G, RCVRN, RHAG, RRH, SAG
Column: 41467_2025_67429_MOESM4_ESM.xlsx-Fig1c-Figure_1c_Presence_of_phototransduction_genes_in_shark_genomes

Genes (13): CNGA1, CNGB1, GNAT1, GNB5, GNGT1, GRK1, GUCY2F, PDE6A, PDE6B, PDE6D, PDE6G, RCVRN, SAG
Column: 41467_2025_67429_MOESM4_ESM.xlsx-FigS13-Figure_S13_Distribution_of_dN_dS_ω_values_of_rod_phototransduction_genes_in_chondrichthyan_species

Genes (11): CNGA3, CNGB3, COX5A, GNAT2, GRK7, OPN3, OPN4, OPN5, PDE6C, RHAG, RRH
Column: 41467_2025_67429_MOESM4_ESM.xlsx-FigS14-Figure_S14_Distribution_of_dN_dS_ω_values_of_all_retrieved_cone_and_non-visual_phototransduction_genes_in_chondrichthyan_species

Paper: PMC12770505
